Paper: PMC2897739
Gene lists read by software from the paper's tables and supplementary files (Rummagene). Names were converted to human gene symbols, whatever the organism studied; row order is not kept.

Column: v1.xml-Table_1-Putative_function_s
Genes (20): BANK1, BLK, BLTP3A, DDX6, ETS1, FCGR2A, HLA-DRB1, IKZF1, IL10, ITGAM, PRDM1, PTPN22, PTTG1, PXK, RASGRP3, SLC15A4, STAT4, TNFSF4, TNIP1, UBE2L3

Column: v1.xml-Table_2-Putative_function_s
Genes (8): ARMC3, ICA1, IL12RB2, ITPR3, NCF2, NMNAT2, SCUBE1, TYK2

Column: v1.xml-Table_3-Putative_function_s
Genes (13): BLK, C10orf67, CFB, FCGR2A, IFIH1, IL10, IL12B, IRF8, MIF, PRDM1, SH2B3, TNFAIP3, TYK2
